Paper: PMC9793520
Source: Rummagene, which extracts columns of genes from supplementary tables. Genes are given as human symbols even where the study used another organism, and not in the table's order.

Column: 13059_2022_2835_MOESM3_ESM.xlsx-Table_S2-Unnamed_3
Caption: gene set database containing TF-target relationships, we considered data from different sources (Additional file **3**)  Additional file 3: Supplementary tables: Table S1. Summary of the transcription factor (TF)-target databases for both human and mouse genomes. Table S2. Summary of the publicly available gene expression data sets for benchmarking TF-target gene set databases. Table S3. Sign correction for network construction and modeling. Table S4. Predicted driver TFs from network modeling of the EMT network and experimental evidences from the literature
Genes (41): AHR, AR, ASCC3, ATF3, ATM, BCL6, BRCA1, CTCF, CTNNB1, EGR1, EPAS1, ETS1, EZH2, FLI1, FOXD3, FOXM1, GATA1, GATA6, HOXA1, JUND, MYB, NANOG, NFKB1, PARP1, PAX2, PER2, POU5F1, PPARG, PTBP1, RELA, RUNX1, SOX10, SOX2, SREBF1, SREBF2, SRSF1, TCF21, TCF7L2, TP53, VHL, ZEB2

Column: 13059_2022_2835_MOESM3_ESM.xlsx-Table_S3A-Unnamed_1
Genes (19): BRCA1, CREBBP, E2F4, ESR1, HOXB7, IRF9, KLF4, MYC, PAX6, RB1, SAMD4A, SMAD2, SMAD7, SP1, STAT3, TFAP2A, TP53, TWIST1, WT1

Column: 13059_2022_2835_MOESM3_ESM.xlsx-Table_S3A-Unnamed_2
Genes (5): CTNNB1, E2F1, JUN, SMAD3, STAT1

Column: 13059_2022_2835_MOESM3_ESM.xlsx-Table_S4-Unnamed_1
Genes (7): AR, CREBBP, EGR1, KLF4, RELA, SP1, TP53
